Paper: PMC7785857
Source: Rummagene, which extracts columns of genes from supplementary tables. Genes are given as human symbols even where the study used another organism, and not in the table's order.

Column: Data_Sheet_1.docx-0-Ferroptosis-related_genes
Caption: obtained. The authors read all the original articles and supplemented the list of FRGs (**Supplementary Table 1**)  Click here for additional data file
Genes (124): ACSL3, AHCY, AIFM2, AKR1C1, AKR1C2, AKR1C3, ALDH3A1, ALDH3A2, ARF6, ATF4, AURKA, BMAL1, BRD4, CA9, CAV1, CBS, CCL5, CD44, CDH1, CDKN1A, CHMP5, CHMP6, CISD1, CISD2, COQ2, CP, D2HGDH, DECR1, EGLN1, EHMT2, EIF2AK3, EIF4A1, ENPP2, FADS2, FANCD2, FBXL5, FH, FOXM1, FTH1, FTMT, FXN, GABPB1, GCH1, GCLC, GFER, GLUD1, GPX4, HELLS, HIF1A, HMOX1, HNRNPA1, HSF1, HSPA5, HSPB1, IDH2, ISCU, ITGA6, ITGB4, ITGB8, JUN, KDM3B, LAMP2, LATS1, LATS2, MAPT, MIF, MT1G, MTF1, MTOR, MUC1, MYC, NADK, NCOA3, NEDD4, NF2, NFE2L2, NFS1, NQO1, NR5A2, OTUB1, PANX2, PARK7, PAX3, PCBP1, PLIN2, PLP1, PML, PRDX1, PRDX5, PRDX6, PROM2, PSAT1, RB1, RELA, RNF113A, RNF20, SCD, SESN2, SIAH2, SLC2A14, SLC2A4, SLC3A2, SLC40A1, SLC7A11, SOD2, SP1, SQSTM1, SRC, STAT3, STMN1, STYK1, TFAM, TFAP2A, TFAP2C, TMBIM4, TP53, TP63, TPD52, TXN, VDAC2, VDR, VHL, WDR76, ZFP36

Column: Data_Sheet_1.docx-0-Ferroptosis-related_genes_2
Caption: obtained. The authors read all the original articles and supplemented the list of FRGs (**Supplementary Table 1**)  Click here for additional data file
Genes (139): ABCC1, ACACB, ACO1, ACSF2, ACSL4, ACVR1B, AHCYL1, AIFM1, ALOX12, ALOX12B, ALOX15, ALOX15B, ALOX5, ALOXE3, ANGPTL4, ANO6, ATF3, ATG13, ATG16L1, ATG3, ATG4D, ATG5, ATG7, ATM, ATP5MC3, BACH1, BAP1, BECN1, BID, CARS1, CDKN2A, CDO1, CGAS, CHAC1, CS, CTSB, CXXC1, CYBB, DLD, DNAJB6, DPP4, DUOX1, DUOX2, EGFR, EGLN2, EIF2AK2, ELAVL1, EMC2, EMP1, EPAS1, ERN1, FBXW7, FDFT1, FLT3, G6PD, GABARAPL1, GABARAPL2, GLS2, GOT1, HBA1, HIC1, HIF1A, HILPDA, HMGB1, HMGCR, HMOX1, HRAS, HSPA8, IDH1, IDO1, IFNG, IREB2, KEAP1, KRAS, LONP1, LPCAT3, LPIN1, MAP1LC3A, MAP1LC3B, MAP3K5, MAPK1, MAPK14, MAPK3, MAPK8, MAPK9, MDM4, MFN2, MIOX, MPO, MTDH, MYB, NAA38, NCOA4, NOX1, NOX3, NOX4, NOX5, NRAS, PANX1, PEBP1, PGD, PHKG2, PIK3CA, POR, PRC1, PRKAA1, PRKAA2, PRKCA, PTGS2, RAB7A, RPL8, SAT1, SCP2, SIRT1, SLC11A2, SLC1A5, SLC38A1, SMAD3, SMPD1, SNX4, SOCS1, STING1, TF, TFR2, TFRC, TGFBR1, TLR4, TNFAIP3, TP53, ULK1, ULK2, USP7, VDAC1, VDAC2, VDAC3, WIPI1, WIPI2, YY1AP1, ZEB1

Column: Data_Sheet_1.docx-1-Symbol
Caption: obtained. The authors read all the original articles and supplemented the list of FRGs (**Supplementary Table 1**)  Click here for additional data file
Genes (85): ABCC1, ACVR2B, ADM, AHCYL1, ANGPT1, AQP9, AR, ATF4, BMPR1A, CA9, CACYBP, CBS, CCL20, CD79A, CDK4, CKLF, ECD, EPO, ESR1, FABP3, FLT3, FOXM1, G6PD, GAL, GH2, GHR, GKN1, GLP1R, HDAC1, HDGF, HELLS, HIF1A, HMOX1, HRG, HSF1, HSPA5, HSPA6, ICAM1, IL17B, IL18RAP, IRF5, KDR, KLKB1, KNG1, LANCL1, LECT2, LHB, LIMS1, MASP2, MDK, MMP12, MTDH, NDRG1, NOX5, NR0B1, NR1H3, NR1I2, OGFR, OSMR, PIK3R1, PLXNA2, PPARG, PRC1, PSMD14, PTX3, RAC1, RBP4, RORC, RPL8, S100A6, S100P, SEMA3F, SEMA4C, SHC1, SLC1A5, SLC38A1, SPP1, STC1, STC2, TMPRSS6, TMSB10, TNFRSF21, VDAC2, VEGFA, WDR76
